Paper: PMC7673402
Gene lists read by software from the paper's tables and supplementary files (Rummagene). Names were converted to human gene symbols, whatever the organism studied; row order is not kept.

Column: fonc-10-552236.nxml--Gene_symbol
Caption: energetics, sustain proliferative signaling, promote invasion and metastasis, induce angiogenesis, and promote tumor immunology (**2**)  Characterization of downregulated circular RNAs (circRNAs) as potential diagnostic biomarkers of osteosarcoma (OSA)LARP4PPP6R2PAPPAHIPK3ITCHSOX6CNIH4
Genes (7): ITCH PPP6R2 LARP4 SOX6 CNIH4 PAPPA HIPK3
